Paper: PMC8131514
Source: Rummagene, which extracts columns of genes from supplementary tables. Genes are given as human symbols even where the study used another organism, and not in the table's order.

Column: Table1.XLSX-TCGA_dataset-Unnamed_1; Table1.XLSX-CCLE_dataset-Unnamed_1
Caption: Click here for additional data file
Genes (21): ALKBH5, CBLL1, ELAVL1, FMR1, FTO, HNRNPA2B1, HNRNPC, IGF2BP1, LRPPRC, METTL14, METTL3, RBM15, RBM15B, VIRMA, WTAP, YTHDC1, YTHDC2, YTHDF1, YTHDF2, YTHDF3, ZC3H13

Column: Table3.XLSX-Prediction_of_interactions-Unnamed_1
Caption: Click here for additional data file
Genes (11): CBLL1, ELAVL1, FMR1, LRPPRC, METTL14, VIRMA, WTAP, YTHDC1, YTHDC2, YTHDF1, YTHDF3

Column: fmolb-08-687760.nxml--Correlation_with_m6A_regulators
Caption: m6A genes (p value < 0.05, absolute correlation coefficient ≥0.3) (Supplementary Figure S1A and **Table 2**)  Basic information of 24 candidate lncRNAsYTHDC1, FMR1FMR1METTL14ELAVL1YTHDC2YTHDC1WTAPLRPPRC, ZC3H13YTHDF3YTHDF1YTHDC1, FMR1, METTL14YTHDF1, YTHDF2WTAP, LRPPRCYTHDF3, KIAA1429,LRPPRCKIAA1429, YTHDC1,CBLL1, HNRNPA2B1,FMR1FMR1, YTHDC1METTL14CBLL1
Genes (10): CBLL1, ELAVL1, FMR1, LRPPRC, METTL14, WTAP, YTHDC1, YTHDC2, YTHDF1, YTHDF3

Column: fmolb-08-687760.nxml--Correlation_with_m6A_regulators_Spearman
Genes (9): CBLL1, ELAVL1, FMR1, METTL14, WTAP, YTHDC1, YTHDC2, YTHDF1, YTHDF3
